Paper: PMC3307733
Gene lists read by software from the paper's tables and supplementary files (Rummagene). Names were converted to human gene symbols, whatever the organism studied; row order is not kept.

Column: pone.0033294.s004.xls-Scatter_Plot-PCR_Array_Catalog_PAHS-404
Caption: groups in microarrays and 4 genes had opposite expression in microarrays compared to PCR (**Table S2**)  Expression of the 26 genes that had a fold change of ≥2 in Neurogenesis PCR array and their relative expression (fold-change and p-value) in microarrays. (XLS)  Click here for additional data file
Genes (25): ACHE, ARNT2, ARTN, BMP2, CXCL1, EGF, FEZ1, FLNA, GNAO1, HES1, HEY1, MDK, NDP, NOG, NPTX1, NRCAM, NRP2, PAX3, POU4F1, ROBO1, S100B, SLIT2, SOX8, TNR, VEGFA
